Paper: PMC9016148
Source: Rummagene, which extracts columns of genes from supplementary tables. Genes are given as human symbols even where the study used another organism, and not in the table's order.

Column: Table_1.DOCX-0-Table_S1_Antibodies_for_Western_blot
Caption: LAS4000mini (GE Healthcare Life Sciences, UT) system. Primary and secondary antibodies are shown in **Supplementary Table 1**  Click here for additional data file
Genes (5): CXCL10 CXCL11 IFI44 IFI44L IRF7
